Paper: PMC12186986
Gene lists read by software from the paper's tables and supplementary files (Rummagene). Names were converted to human gene symbols, whatever the organism studied; row order is not kept.

Column: pone.0323057.s002.xlsx-ST8-Unnamed_4
Genes (12): GRK6, FGFR4, SHROOM3, LMAN2, FAM47E, NUP54, SLC34A1, MXD3, STBD1, RGS14, F12, CCDC158

Column: pone.0323057.s002.xlsx-ST10-Unnamed_12
Genes (13): KNG1, PRCP, CXCL11, CTSV, PTH, CST3, F2, LMAN2, SOD2, NAAA, PLXDC1, ART3, DPEP2

Column: pone.0323057.s002.xlsx-ST11-Unnamed_11
Genes (18): NPC2, RELT, IGFBP6, MIA, RNASE4, CCN5, SHISA5, RNASE1, CST3, EFNA1, NPPC, OGN, IGFBP4, SPINK1, NPDC1, COL18A1, HSPG2, TNFRSF19

Column: pone.0323057.s002.xlsx-ST11-Unnamed_12
Genes (11): IGFBP6, NPC2, RNASE1, IGFBP4, SHISA5, NPPC, TNFRSF19, SPINK1, MIA, RELT, NPDC1
